Paper: PMC8508842
Source: Rummagene, which extracts columns of genes from supplementary tables. Genes are given as human symbols even where the study used another organism, and not in the table's order.

Column: ijms-22-10406.nxml--Unnamed_0
Caption: Chk1 and Chk2that are also direct targets of HDAC1 and SIRT1, as mentioned above (**Table 2**)  The impact of HDACs on each DDR mechanism and their targets. The last column shows some of the selective HDACs inhibitors that are used in pre- and clinical setting in cancersHDAC1HDAC2HDAC3HDAC4HDAC6SIRT1SIRT3SIRT6
Genes (8): HDAC1 HDAC2 HDAC3 HDAC4 HDAC6 SIRT1 SIRT3 SIRT6
